Gene lists read by software from the paper's tables and supplementary files (Rummagene). Names were converted to human gene symbols, whatever the organism studied; row order is not kept.

Genes (91): ADAMTS8 AKT1 APC ARID1A ARID2 ARID4A ATM BRAF BRCA2 BRPF1 CDC27 CDH1 CDK12 CDKN1B CHD3 CHD6 CHD7 CNOT3 COL15A1 COL5A1 COL5A3 CRK CTNNB1 CUL3 CXCR4 DHX30 EHHADH ERF ERG ETV3 FANCA FGFR1 FOXA1 FUBP1 H3-3A HRAS IDH1 IGF2R IL6ST ITSN1 ITSN2 JAK1 KEAP1 MAP3K1 MATN4 MBD1 MET MGA MYBBP1A MYC NCOA2 NCOR1 NDST2 NEU1 NRG1 PALB2 PAX6 PDS5A PIK3CA PIK3R1 PIK3R2 PMS1 PMS2 PPL PTEN RB1 RET RNF31 RPRD2 SETD2 SETDB1 SF3B1 SLC4A2 SMARCAD1 SPATA18 SPEN SPOP TAP1 TBC1D2 TET1 TMPRSS2 TP53 TRPM4 U2AF1 USP28 USP7 WASF3 XPO1 ZBTB16 ZFHX3 ZNF292
Column: cd-25-0761_supplementary_table_5_suppst5.xlsx-SupplementaryTable5_prostate-ca-hgnc_symbol; cd-25-0761_supplementary_table_5_suppst5.xlsx-SupplementaryTable5_prostate-ca-ensembl_gene_id

Genes (2070): A4GALT ABCA7 ABCC10 ABCC3 ABCC4 ABCC6 ABCC9 ABCD1 ABCG2 ABI3 ABO ABTB1 ACAA2 ACACB ACE ACER1 ACOT11 ACOX2 ACP5 ACP7 ACSF2 ACSL4 ACSS3 ACTA2 ACTB ACTC1 ACTG2 ACTN1 ADA2 ADAD2 ADAM11 ADAM19 ADAM2 ADAM22 ADAM28 ADAM33 ADAM8 ADAMTS10 ADAMTS15 ADAMTS5 ADAMTS8 ADAMTS9 ADAMTSL3 ADAMTSL5 ADARB2 ADCY2 ADCY3 ADCY4 ADCY5 ADCYAP1R1 ADGRA2 ADGRB3 ADGRD2 ADGRF1 ADGRG5 ADGRG6 ADGRL2 ADGRL3 ADRA1A ADRA1D ADRA2C AFAP1L1 AFAP1L2 AFF3 AFMID AGBL2 AGER AGMAT AGPAT4 AHDC1 AHNAK2 AIFM2 AIFM3 AJUBA AKAP19 AKAP7 AKR1B1 ALAD ALDH1A2 ALDH1L1 ALDH2 ALDH3A1 ALDH3A2 ALDH3B1 ALDOC ALOX15 ALOX15B ALPK1 ALS2CL AMACR AMD1 AMN AMOT AMPD3 AMTN AMY2B ANGPT1 ANGPTL1 ANGPTL4 ANK2 ANKDD1A ANKDD1B ANKRD33B ANKRD34B ANKRD35 ANKRD53 ANKRD6 ANKRD65 ANKRD9 ANO1 ANO4 ANO5 ANO9 ANP32E ANPEP ANTXR2 ANXA1 ANXA2 ANXA6 ANXA8 ANXA8L1 AOC1 AOC3 AOPEP AOX1 AP3B2 APBA2 APBB1 APCDD1L APEX1 APLF APOBEC3C APOBEC3F APOBEC3G APOD APOE APOL1 AQP3 ARAP3 ARF6 ARFGAP3 ARFGEF3 ARHGAP10 ARHGAP20 ARHGAP22 ARHGAP23 ARHGAP24 ARHGAP25 ARHGAP27 ARHGAP40 ARHGEF10L ARHGEF17 ARHGEF18 ARHGEF19 ARHGEF2 ARHGEF25 ARHGEF26 ARHGEF28 ARHGEF38 ARHGEF4 ARHGEF40 ARK2C ARL10 ARL4C ARL4D ARMC6 ARMCX1 ARMCX4 ARMH4 ARRDC2 ARSH ARSJ ART5 ASB12 ASB2 ASCL2 ASCL3 ASPA ASXL3 ATAD3C ATCAY ATOH8 ATP1A2 ATP1B2 ATP2A3 ATP2B4 ATP6V0A4 ATP6V1G1 ATP6V1G3 ATP8A2 ATP8B4 AUTS2 AVPI1 AXL B3GALT2 B3GAT1 B3GNT2 B3GNT7 B3GNT8 B3GNT9 B4GALNT1 BACH2 BATF BCAM BCAR3 BCAS4 BCL11A BCL11B BCL2 BCL2L10 BDH2 BDNF BEGAIN BEND5 BEX1 BHMT2 BICD2 BIK BIN3 BLVRB BMERB1 BMP1 BMP7 BNC1 BNC2 BNIP2 BNIPL BOC BRME1 BRSK2 BST2 BTG3 BTN2A1 BTN3A2 BZW2 C12orf75 C14orf93 C15orf61 C16orf86 C16orf89 C1QTNF1 C1orf53 C1orf54 C1orf87 C22orf23 C2CD4D C3orf18 C3orf70 C8orf58 C8orf88 CA11 CA14 CA8 CABP1 CABP4 CACFD1 CACHD1 CACNA1C CACNA1D CACNA1H CACNA2D3 CACNB1 CACNG4 CALD1 CALM1 CAMK2G CAMKK2 CAND2 CAPG CAPN6 CAPN8 CAPNS2 CAPZB CARD16 CARD9 CASP1 CASQ2 CAV1 CAV2 CAVIN1 CAVIN2 CBLC CBX7 CBX8 CCBE1 CCDC102A CCDC110 CCDC136 CCDC138 CCDC146 CCDC178 CCDC60 CCDC68 CCDC69 CCDC74B CCDC8 CCDC82 CCDC85A CCDC89 CCK CCM2 CCND2 CCND3 CCT2 CCT3 CCT8 CD164L2 CD177 CD200 CD207 CD248 CD38 CD40 CD59 CD82 CD8A CD8B2 CDAN1 CDC42EP3 CDC42EP4 CDC42EP5 CDH22 CDH23 CDH3 CDH7 CDHR1 CDIN1 CDIP1 CDK19 CDKN1C CEACAM1 CEACAM6 CEBPB CEBPD CEL CELF2 CELSR1 CELSR2 CEND1 CENPB CENPO CENPVL3 CEP15 CEP162 CEP43 CEP68 CERK CERS3 CES1 CFAP144 CFAP300 CFAP92 CFC1 CFH CFL2 CFTR CGB7 CGREF1 CHP2 CHRDL1 CHRM3 CHST11 CHST15 CHST2 CHST3 CHST9 CIB2 CIBAR1 CIITA CIMIP2C CITED4 CLCA2 CLCA4 CLCNKB CLDN11 CLDN5 CLEC2B CLEC4F CLEC9A CLIC3 CLIC6 CLIP2 CLIP3 CLIP4 CLMB CLMP CLU CLVS2 CMIP CMTM4 CNN1 CNN2 CNRIP1 CNTN1 CNTNAP1 COL10A1 COL13A1 COL16A1 COL17A1 COL18A1 COL21A1 COL22A1 COL23A1 COL27A1 COL2A1 COL4A6 COL6A1 COL6A2 COL7A1 COL8A2 COL9A1 COPZ2 COQ8B CORO1A CORO1C CORO2B CORO6 COX5A COX7A1 CPA6 CPAMD8 CPEB1 CPM CPNE2 CPNE6 CPSF4L CPXM1 CRABP2 CRACR2A CRIM1 CRIP3 CRISP3 CRISPLD2 CRTAC1 CRTAP CRY2 CRYAB CRYL1 CSPG4 CSRNP3 CSRP1 CSRP2 CSTA CTF1 CTSB CTSH CTTNBP2 CUEDC1 CX3CL1 CXCL17 CXCL6 CXCR2 CYB5R2 CYBA CYP27A1 CYP27C1 CYP2J2 CYP2S1 CYP2W1 CYP3A5 CYP4B1 CYP4F12 CYP4Z1 CYS1 CYSLTR1 CYTH1 CYTIP CYTL1 DAAM2 DAB2IP DACT2 DACT3 DAPL1 DAPP1 DBNDD1 DBNDD2 DCHS1 DCHS2 DDB2 DDIT4 DDO DDR2 DDX19B DEF6 DEFB1 DENND2A DENND2B DEPDC7 DERA DES DGKA DGKH DGLUCY DHRS12 DIRAS3 DKK3 DLEC1 DLG4 DLK2 DLL1 DLX1 DLX2 DLX6 DMC1 DMD DMKN DMPK DNAAF2 DNAAF9 DNAI4 DNAJB4 DNAJB5 DNAJC15 DNASE1L3 DOCK3 DOK1 DOK4 DOK7 DPT DPYD DPYS DPYSL2 DPYSL3 DRC11 DSC3 DSE DST DUOX1 DUOX2 DUOXA1 DUS1L DUSP15 DUSP18 DUSP19 DUSP2 DUSP3 DUSP6 DYNC1I1 DYSF DZIP1 EAF2 EBF2 EBF4 EBP ECRG4 EDAR EDN3 EDNRA EEF1AKMT4 EEF2 EEF2K EFEMP1 EFEMP2 EFHD1 EFHD2 EFNA5 EFNB1 EFNB3 EFS EGFLAM EGFR EHBP1L1 EHD2 EID3 EIF3I ELAVL2 ELF4 ELF5 ELP3 EMB EMCN EMILIN1 EMILIN3 EML2 EML6 EMP3 EN2 ENHO ENPP6 ENTPD3 EOGT EPAS1 EPB41L1 EPB41L2 EPB41L3 EPB41L4B EPCAM EPHA10 EPHA2 EPHA5 EPHA8 EPHB1 EPHX3 EPM2A EPSTI1 ERG ERN2 ESPN ESPNL ETNK2 ETS2 ETV5 ETV6 EVA1A EVA1C EVC2 EVPLL EVX1 EVX2 EXOC3L4 EXT1 EYA1 EYA4 EZH1 F3 F5 FABP3 FABP5 FADS2 FAHD2B FAM107A FAM110C FAM124A FAM151A FAM153A FAM162B FAM167A FAM3B FAM76A FAM81A FAM89A FAM90A1 FAM9B FANK1 FAT2 FAT3 FAT4 FAXDC2 FBF1 FBN3 FBXL2 FBXL22 FBXO17 FBXO2 FBXO31 FBXO32 FCER1A FCHSD1 FCHSD2 FER1L5 FERMT1 FERMT2 FES FEZ1 FFAR2 FGD5 FGF1 FGF10 FGF17 FGF2 FGF7 FGFR1 FGFR2 FHDC1 FHIP2B FHL1 FHL2 FHOD3 FLNA FLNC FLRT3 FMO2 FMO4 FNBP1 FNDC10 FNDC4 FNIP2 FOLR1 FOXC1 FOXD1 FOXD3 FOXF1 FOXI1 FOXN1 FOXO1 FOXO4 FOXQ1 FREM2 FRK FRMD6 FRMPD3 FST FTCD FUT2 FXYD6 FZD1 FZD10 FZD7 FZD8 G0S2 GABARAPL1 GABRE GABRP GALM GALNS GALNT14 GALNT5 GALNT6 GALNT9 GAN GARRE1 GAS1 GAS6 GAS7 GASK1A GASK1B GATA3 GATM GBGT1 GBP1 GBP2 GCLC GCNT2 GCNT4 GCOM1 GDF11 GDF7 GDPD1 GDPD3 GFOD1 GFOD2 GFPT2 GFRA1 GFRA2 GGA2 GGCT GGT6 GGT7 GGTA1 GHR GIPC2 GIPR GJA1 GJB1 GJB3 GJB4 GJB5 GJC1 GJC2 GLI3 GLIS1 GLIS3 GLRX GNAI2 GNAL GNAO1 GNAZ GNB3 GNB5 GNG11 GNG2 GNL1 GNL3 GNRH1 GOLM1 GPC1 GPD1L GPER1 GPLD1 GPM6B GPR150 GPR160 GPR161 GPR173 GPR39 GPR62 GPR75 GPR87 GPRASP1 GPRC5B GPX2 GPX3 GPX7 GPX8 GRAP2 GRIK5 GSDMD GSTM2 GSTM3 GSTM4 GSTM5 GSTO2 GSTP1 GTF3C6 GUCY1A1 GYPC H2AC25 H3-3A H3C14 HAAO HACD1 HACD4 HAP1 HAPLN2 HCAR2 HCLS1 HDAC1 HEPH HFE HHIP HHIPL2 HIC1 HIF3A HLCS HLF HNF1B HOGA1 HOXB2 HOXB3 HOXD10 HOXD11 HOXD12 HOXD13 HOXD9 HPD HPDL HPN HPS1 HR HRCT1 HRH2 HS3ST3A1 HS3ST3B1 HSD11B2 HSD17B11 HSPA2 HSPA4L HSPB1 HSPB6 HSPB8 HSPD1 HVCN1 HYAL1 ICA1 ID1 ID3 ID4 IER5 IFFO1 IFFO2 IFI16 IFI27L2 IFITM1 IFITM10 IFNE IFNLR1 IGFBP4 IGSF1 IKBKE IL11RA IL17RE IL18 IL1R2 IL22RA1 IL33 IL36R IL6R ILDR2 IMPDH2 INAVA INKA1 INKA2 INMT INPP1 INPP4B INPP5B INPP5D INPP5F INSM1 INSYN1 INTS6L IP6K3 IQSEC3 IRAG1 IRAK3 IRS1 IRX5 ISL1 ISL2 ISM2 ISYNA1 ITFG2 ITGA1 ITGA2 ITGA3 ITGA5 ITGA7 ITGA9 ITGB1BP2 ITGB3 ITGB4 ITGB6 ITGB8 ITIH5 ITM2C ITPK1 ITPKA ITPRIPL1 IZUMO2 JADE2 JAG2 JAM3 JAML JAZF1 JDP2 JHY JPH2 JPH4 KANK1 KANK2 KANK3 KANK4 KATNAL1 KCNAB1 KCNB1 KCNC2 KCNG3 KCNH2 KCNH3 KCNH8 KCNIP3 KCNJ15 KCNJ5 KCNJ8 KCNK3 KCNMA1 KCNMB1 KCNN4 KCNQ4 KCNQ5 KCNS3 KCTD10 KCTD14 KCTD17 KCTD9 KHDRBS3 KIAA0040 KIAA0513 KIAA1210 KIAA1614 KIAA1671 KIFC3 KIRREL1 KIT KITLG KLF2 KLF5 KLF8 KLF9 KLHDC8B KLHL13 KLHL14 KLHL21 KLHL29 KLK1 KLK10 KLRC1 KLRF1 KNDC1 KRT13 KRT14 KRT15 KRT17 KRT222 KRT23 KRT4 KRT5 KRT7 KRT74 KRT86 KSR1 KY L1CAM L3MBTL4 LAG3 LAMA4 LAMB3 LAMC2 LARGE1 LASP1NB LAYN LCAT LCLAT1 LCN2 LCNL1 LDAH LDB3 LDHB LEPR LGALS1 LGALS3 LGALS3BP LGALS9 LGI3 LGR6 LHFPL2 LIMK2 LIMS2 LIPE LIX1 LMAN1L LMCD1 LMO4 LMOD1 LONRF3 LOX LPA LPCAT2 LPCAT4 LPIN1 LPIN3 LRAT LRCH2 LRFN1 LRFN5 LRP4 LRRC34 LRRFIP1 LRRK2 LSAMP LSM11 LTB4R LTBP3 LTF LURAP1 LUZP2 LYLDT1 LYNX1 LYRM9 LYSMD4 LYST LZTS3 MACC1 MACROH2A2 MAF MAL MAMDC2 MAML2 MAMLD1 MAMSTR MANBAL MANEAL MAP10 MAP1A MAP1B MAP1LC3B MAP2 MAP3K14 MAP3K20 MAP3K6 MAP3K8 MAP7 MAPK4 MAPKBP1 MARCHF11 MARCKSL1 MARVELD1 MASP1 MAST4 MATK MBNL2 MBOAT1 MCAM MCC MCF2 MCOLN2 MDFI MDFIC MECOM MED21 MEF2C MEGF6 MEIS1 MEIS2 MEIS3 MESP1 MET METTL24 MFGE8 MGAT5B MGST2 MICALL1 MICU3 MIPEP MISP MITF MKX MLXIPL MME MMP14 MMP17 MMP28 MMRN2 MOB3A MOB3B MOB3C MPP2 MPP3 MPPED2 MPZ MPZL2 MR1 MRAP2 MRC2 MRGPRF MSLN MSMB MSMO1 MSN MSRB3 MST1R MT1G MT1M MT1X MT2A MTCL3 MTMR11 MTMR8 MTSS2 MUC15 MUC20 MUC4 MVB12B MVP MX1 MXRA7 MYBL1 MYH11 MYL9 MYLK MYO15B MYO18A MYO6 MYOCD MYOF MYORG MYZAP N4BP2L1 NAA60 NAALADL1 NAB2 NACA NACAD NACC2 NAGS NALF2 NAT1 NAV2 NBL1 NCALD NCAM1 NCKAP5L NCMAP NCS1 NDNF NDP NDRG2 NDRG4 NEBL NECAB1 NECTIN1 NEFH NEK5 NELL1 NES NETO2 NEURL1B NEURL3 NEXN NFATC4 NFE2L3 NGFR NHS NHSL2 NID1 NINL NIPAL3 NIPAL4 NKAIN1 NKAPL NKD1 NKPD1 NKX2-2 NKX2-3 NLE1 NLGN3 NLRP1 NLRP14 NMUR1 NOD2 NOG NOS1 NOSTRIN NOTCH1 NOTCH4 NPPC NPR1 NPR2 NR3C1 NR3C2 NR6A1 NRG1 NRG2 NRG4 NRK NRP2 NRTN NRXN3 NSG1 NT5C NT5DC1 NT5E NTAN1 NTF3 NTF4 NTN1 NTN4 NTNG2 NTRK2 NTRK3 NUAK1 NUDT10 NUDT17 NUDT18 NUDT9 NUP210 NUPR2 NXNL2 NXPH4 NYAP1 NYNRIN OBSCN OGDHL OGN OLA1 OLFM2 OLFM4 OLFML2A ONECUT2 OPTN OR51C1 OR7A5 OR7C1 ORM2 OSR2 OTX1 OVCH2 OXER1 P2RX1 P2RX4 P2RY12 P2RY2 P3H2 P3H3 P4HA2 P4HA3 PAICS PAK3 PAK5 PALD1 PALLD PALM3 PAPLN PAQR7 PAQR8 PARD6G PARM1 PARP3 PARP6 PARVA PATZ1 PAX1 PBX1 PBX4 PBXIP1 PCDH7 PCDHB10 PCDHB16 PCDHB9 PCDHGA1 PCP4 PCP4L1 PCSK6 PCYT1B PDCD2L PDE1B PDE2A PDE3B PDE4A PDE5A PDE6B PDE7B PDE8B PDGFC PDGFD PDK4 PDLIM1 PDLIM2 PDLIM4 PDLIM7 PDPN PDZRN4 PEAK1 PEAK3 PEBP4 PEDS1 PEG10 PENK PER1 PER2 PERP PEX10 PEX14 PFKFB3 PGAP1 PGAP4 PGCKA1 PGGHG PGM5 PGPEP1L PGR PGRMC1 PHB2 PHF11 PHF14 PHF19 PHLDA3 PHLDB1 PHYHD1 PHYHIP PHYHIPL PI4K2A PIEZO2 PIGR PIK3C2G PIK3CD PIK3R1 PINLYP PIP4K2A PIP5K1B PIP5KL1 PIPOX PITPNC1 PITPNM2 PITPNM3 PITX1 PJVK PKN1 PKNOX2 PLA1A PLA2G2C PLA2G4C PLA2G4D PLA2G7 PLAAT5 PLAC8 PLAG1 PLAGL1 PLAU PLBD1 PLCD1 PLCD3 PLCD4 PLCH2 PLCL1 PLCL2 PLCXD1 PLD4 PLEK2 PLEKHA2 PLEKHA4 PLEKHA6 PLEKHF1 PLEKHG3 PLEKHG4B PLEKHG5 PLEKHH2 PLEKHH3 PLEKHM1 PLEKHO1 PLEKHO2 PLIN2 PLIN4 PLK2 PLLP PLN PLP1 PLP2 PLPP2 PLPP3 PLPP7 PLS3 PLSCR4 PLXNA2 PMP22 PNCK PNMA1 PNMA8A PNMA8B PODXL2 POF1B POLD2 POLR3GL POMC PON3 POPDC2 POPDC3 POU2AF1 POU2AF3 POU2F2 PPARGC1A PPFIBP2 PPIB PPIC PPL PPM1F PPM1M PPP1R12B PPP1R12C PPP1R13L PPP1R14A PPP1R14B PPP1R3C PPP1R3G PRDM11 PRDM5 PRDM6 PRDM8 PRDX4 PRELID2 PREP PRICKLE2 PRIM2 PRIMA1 PRKCB PRKG1 PRNP PRODH PROM1 PRPH2 PRR15 PRR36 PRRG4 PRRT1 PRRX1 PRRX2 PRSS12 PRSS16 PRSS21 PRTFDC1 PRX PRXL2B PSCA PSIP1 PSMB10 PSTPIP2 PTBP2 PTCHD1 PTGDR PTGDS PTGER2 PTGER4 PTGIS PTGS1 PTK2B PTPN14 PTPRQ PTPRU PTRHD1 PUDP PWWP2B PYCARD PYCR1 PYGL PYGM QPRT QSOX1 RAB11A RAB17 RAB27A RAB31 RAB34 RAB38 RAB7B RAB9B RACK1 RAD51AP2 RADX RALGAPA2 RAMP2 RAP1GAP RAPGEFL1 RARA RARB RARG RARRES1 RARRES2 RARS2 RASA4B RASD2 RASGRF2 RASGRP2 RASIP1 RASL11A RASL12 RASSF5 RBFOX3 RBM38 RBMS2 RBMS3 RBMXL2 RBP1 RBP7 RBPMS RBPMS2 RCAN2 RCAN3 RCBTB2 REC8 RECQL4 REELD1 REEP2 RERG REXO2 RFPL2 RFX2 RGCC RGMA RGN RGS10 RGS11 RGS12 RGS17 RGS22 RGS7BP RGS9 RHBDL2 RHBDL3 RHCG RHOB RHOBTB2 RHOG RILPL2 RIMBP2 RIMKLB RIMS3 RIN1 RIN3 RIPK3 RMDN2 RNASE7 RNASEL RND2 RND3 RNF112 RNF128 RNF144A RNF152 RNF175 RNF207 RNF39 ROBO1 ROBO3 ROBO4 ROPN1B ROR2 RPE65 RPF2 RPL22L1 RPL39 RPL39L RPL6 RPL7A RPP40 RPRM RPS18 RPS2 RPS7 RRAS RSPH14 RSPO3 RTL5 RTL8B RTP4 RUNX1 RUSC2 RXRA S100A14 S100A16 S100A2 S100A6 S100A9 S100B S100P S1PR5 SACK1B SACK1F SALL3 SAMD10 SAMD13 SAMD4A SAMD5 SARDH SBK1 SCARA3 SCGB1A1 SCGB2A1 SCGB3A1 SCN2B SCN4B SCNN1A SCNN1B SCNN1G SCPEP1 SCRG1 SCRN1 SCUBE3 SDC1 SDK1 SEC23A SECTM1 SELENOM SEMA3A SEMA3B SEMA3D SEMA3F SEMA4G SEMA5A SEMA6D SEPTIN9 SERP2 SERPINA11 SERPINB1 SERPINB11 SERPINB5 SERPINB9 SERPINF1 SERTAD4 SERTM2 SFXN3 SFXN4 SGCA SGCB SGCE SGCG SGK1 SGSM1 SH2D3A SH2D3C SH2D7 SH3BP1 SH3GL3 SH3PXD2A SH3PXD2B SH3RF1 SH3RF3 SHB SHF SHISAL1 SHKBP1 SIDT2 SIRPA SIX2 SKIDA1 SLC12A4 SLC14A1 SLC15A1 SLC16A14 SLC16A2 SLC16A3 SLC16A4 SLC16A5 SLC16A7 SLC16A9 SLC18A2 SLC19A1 SLC1A3 SLC20A2 SLC22A17 SLC22A3 SLC22A4 SLC24A3 SLC25A12 SLC25A15 SLC25A42 SLC25A45 SLC27A1 SLC27A3 SLC27A4 SLC2A4 SLC2A5 SLC2A9 SLC34A1 SLC35F4 SLC37A2 SLC39A10 SLC3A2 SLC43A3 SLC44A5 SLC47A1 SLC49A3 SLC4A11 SLC52A1 SLC5A8 SLC66A3 SLC67A1 SLC6A16 SLC7A4 SLC8A1 SLC8A2 SLCO3A1 SLFN12 SLFN13 SLIT1 SLITRK6 SLMAP SMAD3 SMARCD3 SMIM10 SMIM10L2A SMIM10L2B SMIM31 SMIM32 SMIM5 SMOC1 SMPDL3B SMS SMTN SNAI2 SNAP25 SNCAIP SNCG SNX24 SNX33 SNX7 SORBS1 SORBS3 SORCS1 SORCS2 SOSTDC1 SOWAHA SOWAHB SOX13 SOX15 SOX2 SOX4 SOX7 SP140L SP6 SP8 SPACA6 SPART SPATA18 SPATA6 SPEG SPINK14 SPMIP4 SPMIP5 SPMIP6 SPMIP8 SPOCK3 SPON1 SPRED1 SPRY1 SPTBN5 SPTLC3 SRD5A2 SRF SRM SRPX SRRM3 SSH3 SSPN SSTR5 ST3GAL5 ST6GALNAC2 ST6GALNAC4 ST8SIA1 STAC STAC2 STARD8 STARD9 STAT5A STAT5B STEAP3 STEAP4 STING1 STK26 STOM STON2 STOX2 STPG1 STX19 SULF2 SULT2B1 SV2A SV2B SVIL SVOPL SYDE1 SYK SYNDIG1 SYNGR1 SYNJ2BP SYNM SYNPO2 SYT1 SYT11 SYT13 SYT16 SYT8 TAFA5 TAGLN TAGLN2 TAMALIN TBC1D1 TBC1D2 TBX1 TBX6 TCEAL2 TCEAL7 TCF4 TCF7 TCF7L1 TCIRG1 TCN2 TDRD1 TEAD1 TEAD3 TECR TEF TENM2 TENM3 TENT5B TFCP2L1 TFF3 TGFB1I1 TGFB3 TGFBR3 TGM1 TGM4 THSD4 THSD7B TIMP2 TIMP3 TIMP4 TINAGL1 TINCR TIPARP TIPE1 TLCD1 TLCD3A TLE2 TLE6 TLN1 TLR2 TLR3 TMBIM1 TMC1 TMEFF2 TMEM106A TMEM109 TMEM116 TMEM132A TMEM139 TMEM158 TMEM178A TMEM200B TMEM220 TMEM225B TMEM237 TMEM252 TMEM273 TMEM35A TMEM40 TMEM43 TMEM45B TMEM47 TMEM51 TMEM61 TMEM86B TMEM8B TMIE TMLHE TMT1A TMTC4 TNC TNFAIP2 TNFAIP8 TNFRSF10C TNFRSF10D TNFRSF25 TNS1 TNS4 TOE1 TOX3 TP53AIP1 TP53INP1 TP63 TP73 TPCN1 TPM1 TPM2 TPO TPRG1 TPT1 TRAF1 TRAF3IP2 TRANK1 TRERF1 TREX2 TRIB1 TRIB3 TRIM22 TRIM29 TRIM35 TRIM47 TRIM6 TRIM61 TRIP10 TRIP6 TRMT9B TRNP1 TRO TRPC1 TRPC4 TRPC6 TRPM4 TRPM6 TRPV4 TRUB2 TSC22D3 TSHZ3 TSLP TSPAN13 TSPAN18 TSPAN2 TSPAN4 TSPAN7 TSPYL2 TTC22 TTC23 TTC28 TTC7A TTC7B TUBA4A TUBB2A TUBB6 TUBE1 TUBG2 TULP2 TVP23A TWIST1 TWIST2 TXN UAP1 UBA7 UBE2L5 UBE2QL1 UBXN10 UCK2 UCN2 UNC13D UNC5B UNC5D UPK1A UPK3B UQCC6 USP11 USP44 UST VAMP1 VAMP3 VAMP5 VASN VAV1 VAV3 VCL VEGFA VENTX VGLL3 VILL VIPR2 VIT VPS36 VSIG2 VSIR VSNL1 VSTM4 VTCN1 VWA5A VWCE VWDE WASF3 WDFY2 WDR1 WDR81 WDR86 WDR91 WFDC1 WFDC2 WFS1 WIF1 WIPF1 WIPF3 WNK2 WNT10A WNT3A WNT4 WNT5B WNT6 WSB2 WSCD2 WT1 WWC3 XRCC3 YBX2 YPEL1 ZBTB4 ZBTB7C ZC3H12A ZC3H12B ZDHHC14 ZDHHC9 ZEB2 ZIC2 ZNF154 ZNF157 ZNF185 ZNF215 ZNF219 ZNF3 ZNF34 ZNF350 ZNF385A ZNF423 ZNF439 ZNF454 ZNF469 ZNF483 ZNF488 ZNF516 ZNF610 ZNF614 ZNF652 ZNF655 ZNF660 ZNF662 ZNF711 ZNF727 ZNF750 ZNF774 ZNF804A ZNF835 ZNF853 ZNF90 ZSCAN1 ZSCAN16 ZSCAN20 ZYX
Column: cd-25-0761_supplementary_table_6_suppst6.xls-top-RNA-transcripts_by-subtype-gene

Genes (1006): A1BG ABCA3 ABHD12B ABO ACOT12 ACP5 ACSF2 ACSS3 ACTR3C ADAD2 ADAM12 ADAM30 ADAM32 ADAM33 ADAMTS10 ADAMTS12 ADAMTS5 ADAMTSL2 ADCY1 ADCY2 ADCY4 ADD3 ADRA1A ADRA2B AFAP1L1 AGAP1 AGAP2 AGPAT2 AHNAK AIFM2 AIRE AKAP11 AKAP12 AKAP19 AKR1B1 AKR1E2 AKR7A3 AKR7L ALDH1A2 ALDH1A3 ALDH1L1 ALOX12 ALOX5 ANK1 ANKK1 ANKRD23 ANKRD30B ANKRD45 ANKRD53 ANKRD6 ANKS6 AOX1 AP1M2 AP1S1 APC2 APCDD1 APCDD1L AQP5 ARHGAP27 ARHGDIG ARHGEF4 ARL4C ARL5C ARL9 ARPC1B ARX ASCL2 ASCL4 ASH1L ASPNAT ASS1 ATG9B ATL2 ATP1B2 ATP2B4 ATXN7L1 AURKC AXIN1 B3GALT6 B3GNT9 BARHL2 BATF3 BCAN BEST4 BEX1 BHLHA15 BHLHA9 BHLHE22 BHMT2 BLCAP BNC1 BOLL BSDC1 BST1 BTG3 BTG4 C14orf39 C1QL1 C1QL2 C1QTNF9 C1orf146 C1orf87 C2CD4B C2CD4D C5orf47 C5orf52 C6orf132 C6orf141 C7orf57 C9orf85 CA3 CACNA1B CACNA1C CACNA1F CACNA2D1 CALCA CARD9 CARTPT CASR CBLC CBLN4 CCDC148 CCDC61 CCDC81 CCDC88C CCK CCND1 CCND2 CCNI2 CD14 CD151 CD200 CD38 CD40 CD72 CD8A CDC50B CDCA7L CDH22 CDH3 CDH4 CDK20 CDKL2 CDO1 CDX1 CDX2 CENPV CHAD CHAT CHMP4A CHP2 CHRM2 CHRNB1 CHRNB4 CHST13 CHST6 CHST9 CIDEA CIDEB CILP2 CIZ1 CLCN4 CLDN4 CLDN5 CLDN6 CLEC14A CLIC6 CLIP3 CLIP4 CLMB CMTM2 CMTM3 CNGA3 CNPY1 CNR2 CNTFR COASY COG2 COL11A2 COL16A1 COL24A1 COL7A1 COL9A1 COLEC11 COMP COQ4 COX6A2 COX7A1 COX8C CPD CPEB1 CPLX1 CPNE4 CPT1B CPXM1 CPXM2 CPZ CREBBP CRHR1 CRHR2 CRISPLD2 CRTAC1 CRYGD CSGALNACT1 CTBP1 CTCFL CTNNAL1 CXCL1 CXCL12 CXCL14 CXCL6 CYB5R2 CYBRD1 CYFIP1 CYP11A1 CYP24A1 CYP26C1 CYP27A1 CYP4X1 CYYR1 DACT2 DCAF12L1 DCAF4 DCAF4L2 DCBLD1 DCHS1 DDI1 DDIT4L DDX25 DGKI DGKZ DHCR24 DHRS4L2 DKK3 DLEC1 DLEU7 DLK1 DLL1 DLX4 DLX5 DMGDH DMRT1 DMRTA2 DNAH10 DNAJC15 DNAJC5 DNASE1L2 DOCK11 DPEP3 DPP6 DRC11 DRG2 DSCAML1 DUOX1 DUOX2 DUOXA1 DUOXA2 DYDC1 DYDC2 E2F2 EBF2 ECEL1 ECHDC1 EDAR EEF2K EFS EGFL6 EHBP1L1 EHD2 EID3 ELAVL2 ELF4 EMILIN2 EMILIN3 EML1 EMX2 EPHB6 EPHX3 EPS8L1 EPSTI1 ERN2 ESRP2 ESRRG EVC EVC2 EYA4 FAIM2 FAM162B FAM163A FAM89A FBLL1 FBLN5 FBN1 FBXO17 FBXO39 FERMT3 FES FGF11 FGF8 FGR FIGLA FILIP1L FJX1 FLI1 FLNC FLOT1 FLRT2 FMR1NB FNDC1 FOXA2 FOXB1 FOXC2 FOXF2 FOXG1 FOXI2 FOXL1 FOXL2 FOXR1 FSTL1 FTMT FUT2 FZD10 GAB4 GABRA5 GABRB3 GABRG3 GALNT14 GALR1 GAMT GAP43 GAPDHS GATA4 GATM GBGT1 GCM2 GDAP1L1 GEMIN7 GFRA3 GHSR GIPC2 GJA3 GJA4 GJC2 GNG4 GNG7 GP1BB GPR143 GPR150 GPR160 GPR37 GPR68 GPR75 GPR83 GPR88 GPRASP1 GPRIN1 GPRIN2 GPX3 GPX7 GRAMD4 GREB1L GREM1 GRHL2 GRHL3 GRIA4 GRIK1 GRIK2 GRM1 GRTP1 GSTM2 GSTP1 GTF2IRD1 HAAO HAPLN3 HAS3 HBQ1 HCK HES2 HES5 HEXA HEYL HHEX HIF3A HLF HLTF HM13 HMBOX1 HMX2 HMX3 HOPX HORMAD2 HOXA2 HOXA3 HOXA7 HOXB1 HOXC11 HOXC4 HOXC5 HOXC6 HOXD1 HOXD10 HOXD12 HOXD13 HOXD3 HOXD4 HOXD9 HPD HPDL HPN HRAS HRH1 HRH2 HS6ST1 HSF4 HSF5 HTR1B HTR2C HTRA3 IBTK ICAM1 ICAM3 ICAM4 ID4 IDH1 IER3 IFFO1 IFITM5 IKZF1 IKZF3 IL12RB2 IL17C IL20RA INPP5D INPP5F INSC INTS9 IPPK IRAK3 IRF4 IRF7 ISL2 ITGA4 ITGB7 ITPRIPL1 JAK3 JAM2 KANK1 KCNA3 KCNA5 KCNA6 KCNAB2 KCNAB3 KCNB1 KCNC3 KCNE1 KCNE3 KCNH2 KCNMB3 KCNQ1 KCNQ3 KCNS1 KCP KIAA1143 KIAA1210 KIF15 KIF19 KIFC3 KIRREL3 KITLG KLF11 KLF16 KLF8 KLHDC7B KLHDC8A KLHL30 KLHL33 KLHL34 KLK10 KRT7 KRT72 L1TD1 LAD1 LAMA1 LAYN LBX2 LDHAL6A LDHB LDLRAD2 LGALS3 LHFPL4 LHX3 LMAN1 LOX LOXHD1 LOXL1 LPAR1 LPL LRP12 LRRC10B LRRC26 LRRC55 LRRC61 LRRN4 LSP1 LTB4R LTB4R2 LTF LVRN LY75 LYNX1 LYPD3 MAB21L2 MAGEE1 MAGI1 MAGI2 MAGIX MAMDC2 MAOB MAP7D2 MAPK15 MAPKAP1 MARVELD1 MARVELD3 MATN4 MBLAC1 MDFI MDGA2 MECOM MEGF9 MESP1 MEST METRN MFAP2 MFSD2B MIER2 MIPOL1 MIXL1 MLPH MMD2 MMP23B MOGAT3 MOV10L1 MOXD1 MPPED1 MRGPRE MRGPRF MRGPRG MS4A13 MS4A15 MSC MSH4 MSX1 MT1A MT1H MTMR10 MTMR7 MYF5 MYO15B MYT1 MYT1L NAPSA NCAM2 NCOR2 NECAB1 NEDD4L NEFH NEFM NEU4 NEUROG1 NGB NHLH2 NID1 NID2 NINL NIPAL4 NIPSNAP3B NKAP NKAPL NNAT NOS3 NOTUM NOX4 NOXA1 NPB NPBWR1 NPHS2 NPPB NPY NR0B1 NR1I2 NR2E1 NR5A1 NRSN2 NRXN1 NSD1 NT5C1A NUS1 NYNRIN OLIG2 OLIG3 ONECUT1 OPLAH OR2C3 OSBPL5 OSBPL9 OSR1 OSR2 OTOP3 OTP OTX2 OXGR1 OXR1 P2RX6 P2RY11 PABPC3 PAH PAM PAMR1 PAPOLB PAQR6 PAX3 PAX7 PAX9 PCDHGA1 PCDHGA2 PCDHGA3 PCDHGA4 PCDHGA5 PCDHGA6 PCDHGA7 PCDHGA8 PCDHGA9 PCDHGB1 PCDHGB2 PCDHGB3 PCDHGB4 PCDHGB5 PCDHGB6 PCDHGC4 PCSK1 PDE3A PDIA2 PDLIM4 PDXK PEAR1 PENK PGLYRP1 PHOX2A PIK3R5 PITPNM1 PIWIL1 PIWIL2 PKD2L2 PKDREJ PKP3 PKP4 PLBD1 PLEKHN1 PLSCR2 PLTP PLXNB2 PMP22 PNPLA7 POM121L12 POMC PON1 PON3 POU3F3 POU4F2 PPP1R14A PPP1R9A PRAME PRDM1 PRDM13 PRDM14 PRDM8 PRIMA1 PRKCZ PRLHR PROCA1 PROM1 PRPH PRR18 PRR23A PRR23C PRRX2 PRSS27 PSD2 PSD3 PSKH2 PSMA8 PTCHD3 PTF1A PTGDR PTGS2 PTH2R PTPN18 PTPRS PUS3 PWWP2A PYCARD QRFPR RAB11FIP4 RAB12 RAB31 RAB33A RAB34 RAB38 RAB42 RALYL RAPGEFL1 RARRES1 RARRES2 RASGEF1C RASGRF2 RASL10A RASL11B RBM44 RBMXL2 RBP1 RBPJL REC8 RGL3 RGMA RGS22 RHCG RIMS3 RINL RIPK3 RNF126 RNF212 RNF8 RPL10L RPL11 RPS18 RPS7 RRN3 RSPH6A RSRC1 RTF1 RTKN RTL1 RUNX3 RWDD2B RYR1 S1PR3 S1PR4 SACK1C SALL4 SCAND3 SCGB3A1 SCGN SCNN1A SCRN1 SCT SCTR SCUBE1 SDF4 SEC31B SECTM1 SERINC2 SERP2 SERPINB1 SERPINB9 SFRP2 SFRP5 SFTA3 SGIP1 SH2D3A SH3BGRL2 SH3BP2 SH3PXD2A SHANK1 SHANK2 SHE SHISA6 SHROOM4 SIM1 SIM2 SIPA1 SIX1 SIX6 SKAP1 SLC13A3 SLC13A5 SLC16A12 SLC16A3 SLC16A5 SLC17A9 SLC18A3 SLC19A3 SLC22A23 SLC24A2 SLC27A3 SLC2A14 SLC2A2 SLC31A2 SLC34A2 SLC38A3 SLC39A4 SLC43A3 SLC44A2 SLC47A1 SLC4A11 SLC4A1AP SLC6A11 SLC6A15 SLC6A17 SLC6A19 SLC6A2 SLC6A5 SLC7A14 SLC7A3 SLC7A4 SLCO3A1 SLCO4C1 SLCO6A1 SLFN11 SLFN13 SLITRK4 SMPDL3A SNX32 SOD3 SORCS1 SOX11 SOX18 SOX3 SOX7 SOX8 SP9 SPAG17 SPAG6 SPATA6 SPDYA SPEG SPIN2A SPOCK2 SPON1 SPRED3 SRD5A2 SSTR4 SSTR5 ST6GALNAC3 ST8SIA5 STAC STAC2 STAT5A STK32B STOML1 SUPT7L SURF4 SUSD4 SUSD5 SYCP1 SYCP2 SYCP2L TAC1 TACC2 TACSTD2 TAF7L TAL1 TBC1D2B TBPL2 TBX1 TBX15 TBX18 TBX20 TBX4 TCEA2 TCERG1L TCF15 TDRD10 TDRD5 TEKT2 TERT TFAP2E TGFB1I1 TGFBRAP1 TGIF2 THBS4 THRB THY1 TIAM1 TICAM2 TLX1 TLX3 TM6SF1 TM6SF2 TMEFF1 TMEM106A TMEM121 TMEM130 TMEM171 TMEM200B TMEM204 TMEM220 TMEM74 TMLHE TMPRSS12 TMPRSS2 TMUB1 TNFRSF10C TNFRSF11A TNFRSF8 TNFSF11 TNFSF13 TNK1 TNRC6C TNS3 TOX2 TOX3 TP73 TPM4 TPPP3 TRANK1 TRH TRIL TRIM17 TRIM65 TRIM7 TRIM71 TRIM72 TRPC3 TRPC5 TRUB2 TSPY1 TSPY4 TST TSTD1 TTBK1 TTC9B TTLL10 TUBB6 TUBGCP2 TULP1 TWIST2 TXNRD1 UBXN10 UCHL1 UCN UNKL UPB1 USP28 USP29 USP44 VAMP5 VANGL2 VASN VIPR2 VLDLR VPS52 VSIG10L VSX1 VSX2 VTN VWC2 VWCE WARS2 WDR13 WDR86 WDR88 WFDC2 WIPF1 WNT10B WNT3 WNT3A XKR7 XRN1 YJEFN3 ZAP70 ZAR1 ZBTB8B ZCCHC13 ZFP42 ZIC1 ZIC2 ZIC3 ZIC5 ZIK1 ZNF154 ZNF177 ZNF232 ZNF233 ZNF236 ZNF274 ZNF334 ZNF395 ZNF454 ZNF511 ZNF516 ZNF536 ZNF577 ZNF595 ZNF655 ZNF660 ZNF662 ZNF671 ZNF710 ZNF718 ZNF804A ZNF843 ZPBP ZPBP2 ZSCAN12 ZSCAN20 ZSWIM2
Column: cd-25-0761_supplementary_table_6_suppst6.xls-hypoxia_vs_gene_promoter_CpG-gene

Paper: PMC13725346 (part 1 of 2)
